Paper: PMC10686833
Source: Rummagene, which extracts columns of genes from supplementary tables. Genes are given as human symbols even where the study used another organism, and not in the table's order.

Column: 41586_2023_6726_MOESM23_ESM.xlsx-4a-Unnamed_1
Caption: **Source Data**  Source Data Fig. 4
Genes (5): EIF2S1 DCP1A TIA1 ZNFX1 G3BP1
